Gene lists read by software from the paper's tables and supplementary files (Rummagene). Names were converted to human gene symbols, whatever the organism studied; row order is not kept.

Genes (108): AFAP1L1 ALDH3B1 APBB2 ARHGEF2 ASAP1 ATG4B BAG2 BMAL2 BMP5 BRI3 CABYR CALD1 CDON CITED2 CPEB1 CTSA CTSB CUEDC1 CXADR CYP1B1 DCAF7 EGR1 ERCC8 ERO1A EVI5 FADS3 FAM114A1 FERMT2 FHL1 FHL2 FLNB FOSL2 FTL FZD7 G2E3 GATA4 GPC1 GSTT1 HDGFL3 HIC2 HMOX1 HSD17B14 IGF2BP2 INF2 INPP5E IQGAP1 KLHL5 LARP6 LMNA LOXL2 LRRC20 MAP1B MAP3K9 MICAL3 NNT NQO2 NUP50 NXPE3 PAPPA PEG10 PI4KA PLLP POPDC3 PPP1R7 PPP2R1B PTPN14 QKI RAB23 RAB2A RANBP1 RANGRF RBBP4 RBPMS RBPMS2 RETREG1 RHOF RHOQ RPS6KA6 SCCPDH SEL1L3 SEMA4B SEMA4F SEPTIN10 SEPTIN6 SLC16A1 SLC35D1 SLC6A6 SLC7A11 SMARCA1 SON SPIRE2 SSR3 ST6GALNAC4 STOX1 SUPT7L TAF8 TDRKH TFCP2 TFPI THAP4 TINF2 TMEM108 TSPAN3 TSPAN4 TUBB2B VKORC1L1 WDR1 ZNF789
Column: 12885_2016_3033_MOESM14_ESM.xlsx-Twist_and_Twist_pri_probe_sets-Unnamed_2

Genes (165): ABCA12 ACKR3 ADAMTS19 ADAT1 ADD3 ADM ALDH3B2 AMOTL1 ANKEF1 AP4B1 APMAP ARRDC4 ASAP2 ASCL1 AUNIP BAMBI BCL11B BEX5 C1orf21 CCT5 CEP15 COG3 COL6A1 CRNKL1 CSTF2 CYP2J2 CYP4B1 DHRS2 DIP2B DOP1A DPY19L4 EDN1 EFNB2 EFS ELAPOR1 EMP2 FAM78B FFAR2 FGFBP3 FGFR4 FRMD4B GABPB2 GABRG2 GATA3 GCA GGCT GJD3 GLUD2 GNAI3 GNG2 GSTM3 GUCY1A2 GYG1 H2AJ H2BC12 HMCN1 HMGN5 HS6ST2 HSD17B6 IDS IFRD1 IGFBP5 INPP5F JAK2 KBTBD7 KCNJ3 KCNN2 KCNQ5 KCNT1 LDLRAD4 LRBA LSG1 LTBP1 MANSC1 MAT1A MGAT4A MIS18BP1 MPZL2 MREG MRRF MTMR1 MUC1 MUCL1 MYO5B NAPEPLD NDUFV3 NEDD9 NEXMIF NIPAL3 NOA1 NOD2 NPIPB15 NPY1R NRCAM NUDT3 NUPR1 ONECUT2 P2RX4 P2RY6 PCDH17 PCDH19 PCDH8 PCP4 PCYT1A PDCD11 PEX1 PIGG PLCB1 PLEKHF2 PPM1L PROM2 PTEN PTGER3 PXMP4 RAB3D RAB9B RABEP2 RAP1A RDH13 RERGL RIPK2 RNF113A RNF24 SAXO6 SCFD2 SDC2 SEC23B SIKE1 SLC16A14 SLC24A3 SLC26A2 SLC2A1 SLITRK4 SPATA13 SPATA18 SULF1 SVIP SYK SYT1 TACSTD2 TBC1D9 TCHP TCTN1 TFAP2C TGOLN2 THBD TMEM150C TMEM47 TPRN TRIM33 TSC22D1 TTC19 TTC9 TXNIP TYW2 UBL3 UBR5 USP38 VAV3 ZKSCAN1 ZNF217 ZNF468 ZNF492 ZNF706 ZNF750
Column: 12885_2016_3033_MOESM14_ESM.xlsx-Twist_and_Twist_pri_probe_sets-Unnamed_11

Genes (108): ABCC4 ADAM9 AHI1 AK2 ANKRD12 AP2A2 APC ARHGEF26 ARHGEF39 ARL10 B3GALT6 B3GNT5 BCAN BLOC1S1 CACNA1B CD109 CD83 CELF2 CEP85 CHAF1A CNIH4 COL4A1 CUL4B DDX3Y DGKH DLX6 DNAH12 DOCK5 DSC3 EIF1AY ESYT3 F2R FNDC1 FOSL1 GATM GFPT2 GJC1 GNG4 GSDME GTF2F1 HYCC1 IAH1 ICAM1 ITGA3 KCNK3 KIRREL1 L3MBTL4 LAMC2 LHFPL6 LNPK LONRF3 MALL MAPKAPK3 MAPRE2 MCTP2 MIA3 MMP24OS MPP1 MST1R NAA40 NAGA NEURL3 NMNAT2 NOVA1 OAS3 PDE8B PDXK PIP4K2A PLAU PLEKHG3 PLPP3 POPDC1 PPP2R3C PRKCA PTPRF QKI RASSF3 RGS8 RNF19B ROR1 RPS6KA5 RSPO3 SH3RF3 SHISAL1 SLC18A2 SLC43A3 SPATA6 SQSTM1 STING1 SWAP70 TBC1D8B TMEM50B TNIK TPP1 TSACC TUBGCP3 UGGT2 UPK1A WDFY2 ZDHHC2 ZFP36L1 ZMAT3 ZNF215 ZNF24 ZNF532 ZNF655 ZNF717 ZNF875
Column: 12885_2016_3033_MOESM12_ESM.xlsx-Twist_and_Twist_mets_probe_sets-Unnamed_2

Genes (239): ABCA3 ADCK2 ADCY9 ADGRG1 ADGRL3 AGA AGR2 ANXA9 ARL11 ARMC10 ARPC4 ARSD ATAD2 ATF5 ATF6 ATG5 ATOSA ATRNL1 ATXN3 AVEN BBIP1 BCL11B BGN BOD1L1 BOLA2 C20orf204 C3orf38 C6orf132 CALML4 CASP2 CASP6 CASZ1 CBLL1 CBX3 CCAR2 CCDC110 CCDC85A CD47 CDK8 CEP104 CEP41 CHDH CINP CLIC3 COQ2 COQ7 CWF19L1 DCAF13 DDX49 DDX51 DLX2 DMC1 DPCD DTWD1 DUS4L DUSP2 DUSP7 DYNLRB2 DZANK1 E2F7 EAF1 EBAG9 EIF1AD EIF1AX EIF4E2 EMC2 EML1 ENY2 EPHB1 EPN3 ERBB3 ERN1 EXOSC1 EYA2 FAHD1 FAM120C FAM186A FBXL15 FBXW7 FECH FKBP11 FLYWCH2 FREM2 FUT9 FXYD3 FZD3 GID4 GPALPP1 GSTCD GSTO2 GUCY1A1 H2AJ HAPSTR1 HBP1 HEATR6 HELB HILPDA HIRIP3 HMGB2 HNMT HNRNPD IER3IP1 IER5 IL24 IMMP2L INHBB INO80D INSYN1 ITGB5 KATNAL2 KBTBD7 KDSR KLHDC10 KLHDC9 KRT7 LAMB1 LCOR LRCH1 LRG1 LRRC41 MAML3 MAP9 MARCKS MAVS MBD5 MED28 METTL25 METTL6 MLYCD MND1 MPPED2 MRPL57 MRPS25 MRTO4 NAA15 NAF1 NAPEPLD NARS2 NCBP2AS2 NCBP3 NSUN7 NT5C3A NUCKS1 NUDCD1 NUP160 NUP62CL OARD1 PABIR2 PARD6B PCDH9 PCGF3 PCYOX1 PDLIM3 PDXDC1 PEX13 PFDN4 PHF3 PIAS2 PIERCE2 PIGM PLA2G12A PLEKHA6 POLG2 POLR2D POLR2L POU3F3 PPFIA1 PPIB PPP2R2C PRICKLE2 PRRC2C PTGR3 PTP4A1 PXDN RAB11FIP3 RAP1A RAP2C RASEF RBBP6 RBM28 RPL22L1 SEMA3A SEPSECS SETD5 SIRT5 SIX4 SKIL SLC19A2 SLC25A4 SLC2A11 SLC35B3 SLCO4C1 SMIM26 SMKR1 SPACA6 SPATA17 SPCS3 SPICE1 SPMIP5 SPTSSB SSR1 ST8SIA4 TACO1 TAF5 TATDN1 TBXAS1 TEX14 THAP10 THNSL1 TLN2 TMCC1 TMEM107 TMEM184C TMEM70 TMOD2 TPM3 TRAK2 TRIM2 TRIM33 TRIM37 TSPAN31 TTC8 TXNL4A UQCC4 USF3 USP31 WDR72 WIPI2 WNK1 WTAP ZBTB7C ZC3H4 ZMYND12 ZNF148 ZNF616 ZNF738 ZNF785 ZNF83 ZNRF1
Column: 12885_2016_3033_MOESM12_ESM.xlsx-Twist_and_Twist_mets_probe_sets-Unnamed_11

Genes (10): ARID4B CD44 DDIT3 HBS1L JMJD6 PRKAG2 PRMT2 SNX7 SRI YPEL5
Column: 12885_2016_3033_MOESM3_ESM.xlsx-Multi-directional_probe_sets-Genes

Genes (7): CASKIN2 DDX6 G6PD PTCD2 TBC1D16 TMPO ZNF619
Column: 12885_2016_3033_MOESM3_ESM.xlsx-Multi-directional_probe_sets-Genes_1

Genes (213): AAMDC ACADL ADAM10 ALDH7A1 ANKH ANKRD12 ANXA4 APOBEC3B APPL1 ARHGAP29 ARHGAP5 ARHGEF18 ARID4B ARL6IP6 ASB9 ASPH ATP10D ATP2C1 B3GLCT B3GNT5 BACH1 BBS4 BLOC1S6 BMERB1 BNIP3L BRMS1L C16orf95 CADM1 CALD1 CAMTA1 CAPN2 CAPRIN1 CAT CAV1 CCDC106 CCDC93 CCDC9B CCNA1 CCNB1IP1 CD44 CDADC1 CDKN1C CEMIP2 CENPV CFL2 CKLF COCH COL6A1 CSRP2 CTH CTSH CTSV CUL5 CYP2U1 CYTH3 DDIT3 DENND5B DERA DIP2A DOCK11 DOCK7 EFHD2 EIF1AY EPS15 ERRFI1 EVA1C FER FEZ2 FNTA FRMD6 GADD45B GART GLT8D1 GMPR GNB4 GNPDA2 GOLM2 GPR107 GPX8 H1-2 HBS1L HERC5 HINT3 HIVEP2 HMGCS1 HOXB7 HRK HS3ST3B1 HSPA9 ICE2 IFFO2 IFNAR2 IFNGR1 IFT25 IL6R INPP4A INSR IPO5 IPO7 ITGB8 ITPR1 IVD JADE1 JMJD6 KDELR3 KLF5 KLHL24 KRT7 LHX2 LIMCH1 LMBRD2 LPCAT1 LPGAT1 LRP4 LRRC8A LUZP1 MAGED2 MESP1 MRPL55 MRTFA MT1H MT1X MTAP MTRF1L MYL9 N4BP2L2 NAA40 NCEH1 NDC80 NEDD4 NR2F2 NR4A2 NSRP1 NTPCR OSMR PAPPA PAQR3 PDE3B PDP1 PDXK PFDN2 PGBD5 PLEKHA8 PLS1 POFUT4 POLE2 PON2 PPIL4 PPM1B PPP1R14A PRICKLE1 PRKAG2 PRMT2 PSIP1 PSPH RAB31 RASGRP2 RBMS1 RCAN1 RETREG2 REXO2 RNF145 RNF170 RRAD RRAGD RWDD3 SC5D SEC24A SEMA3E SF3B3 SFMBT2 SH3KBP1 SHCBP1 SLC1A1 SLC25A45 SLC26A11 SLC35F5 SLC46A3 SMARCA5 SNAPC1 SNX7 SOS2 SOWAHC SRI STRN3 STX7 SWAP70 TARS3 TASOR TBX3 TENT2 TENT4B TGFB2 TMEM267 TMEM45A TMEM87A TMSB4Y TNFRSF1B TOMM40L TPMT TSC1 TTC33 UBE2J1 VPS54 WSB1 XRN1 YAP1 YEATS2 YIPF5 YPEL5 ZMAT3 ZNF451 ZNF503
Column: 12885_2016_3033_MOESM3_ESM.xlsx-Multi-directional_probe_sets-Genes_2

Genes (91): ABCG1 ACTA2 ACTG2 AIF1L ANGEL1 ANK3 ANKRD17 APPBP2 ARMC10 ARPP19 ATXN7L3B B3GALNT1 BCL2L11 BST2 CALB2 CALHM2 CAMSAP3 CASKIN2 CENPB COL5A1 CTSD CUX1 DAAM1 DCTN5 DDX6 ELMO3 ESYT2 FANCC FARSA G6PD GGA2 GNB5 GPD2 HAPSTR1 IGFBP4 IQSEC1 ITPK1 KMT2E KYNU LLGL2 LMBR1 MAP3K11 MAP7 MARCHF6 MPZL2 MRPL30 MSH6 NCOA3 NHERF1 NKX2-2 OLFML3 PADI2 PAK2 PGAM5 PGRMC1 PHACTR2 PHTF2 PIEZO1 PKP4 POLQ PRLR PSME3 PSRC1 PTCD2 PTPA RAB1B RAB5A RECQL4 RET RGMB ROGDI RPS6KB1 SAMD11 SERPINF1 SLC33A2 SLC39A6 SMARCA4 SORT1 SOS1 SPDEF SYPL1 TBC1D16 TBL1X TLE3 TMPO TRIP6 TUBGCP2 ZKSCAN1 ZNF385B ZNF467 ZNF619
Column: 12885_2016_3033_MOESM3_ESM.xlsx-Multi-directional_probe_sets-Genes_3

Genes (146): ADAM10 ANGEL2 ANGPTL4 ANXA3 APOBEC3C ARID4B ASPH BMERB1 BTN3A2 CACNA2D2 CADM4 CAMTA1 CAVIN1 CCDC106 CD44 CD46 CDC42EP3 CDKN1C CEP57 CHCHD7 CHMP2A CHP1 CKLF COPA CRKL CRYZL1 CSRP2 CTTN CXCL14 DDIT3 DDX52 DNAJC28 DNAJC8 DRC8 DSG2 ELK3 EPHA2 ERAP1 ERBIN EREG FN1 GADD45B GATA6 GGPS1 GINS4 GLT8D1 GNS GPNMB GPR107 GRHPR GTF2A2 HBS1L HEG1 HHAT HNRNPD HSPA13 HTATIP2 IMPACT ISCA1 ITPR1 ITSN2 JMJD6 KATNA1 KDM3A KLC1 KLF6 KLHL7 LGALS1 LGR4 LIMCH1 LTAP1 MAOA MATN3 MRTFA MTAP MYO1E NAA40 NAE1 NCK1 NCOA2 NR2C1 NRIP1 PCNX4 PHF20 PKN2 PLPP1 PRKAG2 PRMT2 PRNP PROS1 PSEN2 PSIP1 PTGES PXDC1 QKI RAB31 RASA1 RASGRP2 RGS2 RIN2 RIOK3 RND3 RNF111 RNF170 RRAS2 RWDD3 SAR1A SAT1 SCFD1 SECISBP2L SGK1 SHCBP1 SIK3 SLC25A45 SLC2A6 SLC7A11 SMCO4 SNAP23 SNAPC1 SNX10 SNX7 SPAG9 SRI SYCE1L TAF1A TARS1 TAX1BP1 TCF12 TDRD7 TIA1 TIMM17A TJP1 TMEM17 TMEM41B TOMM20 TSC1 TYMP USP12 USP33 VAMP1 VPS13C YPEL5 ZBTB20 ZFP64 ZNF226 ZNF302
Column: 12885_2016_3033_MOESM3_ESM.xlsx-Multi-directional_probe_sets-Genes_5

Genes (81): ACTG2 ADIPOR1 ANK3 AP1M2 ARF3 ARFIP2 ATG7 BCL2L11 BCL6 BMP7 CAMSAP3 CASKIN2 CDH3 CENPB CKAP5 CLOCK CYB561 DDX6 DICER1 EFCAB14 EHMT2 EIF4B ETNK2 FCMR FKBP4 G6PD GLYAT GNB2 GRK6 GUCY1A1 HOXC11 IFITM3 IGFBP2 IPO4 IRF6 JUP LCP1 MAN1A1 MET MTMR1 MYO1D NAPA NBN NCAPD2 NCOA3 NEK11 NSD1 NSD2 NUP210 OSGIN2 PCBP2 PGAM5 PHACTR2 PKP4 PLA2G5 PLEKHF2 PPFIBP1 PPIF PPP2R1A PTCD2 RAB5C SACK1B SEMA3C SLC27A3 SORT1 SP1 SPINT1 SYTL2 TBC1D16 TBL1X TET3 TGOLN2 TMPO TPM4 TSEN54 TXLNG UBE3C UBTF VANGL1 ZMYND11 ZNF619
Column: 12885_2016_3033_MOESM3_ESM.xlsx-Multi-directional_probe_sets-Genes_6

Genes (442): ABCA1 ABCA9 ABHD14B ABHD17A ACBD3 ACSL6 ACTC1 ACTN1 ACVR1B ADAM19 ADAM22 ADAM23 ADCY1 ADD2 ADRB2 AK2 AKAP12 AKAP13 AKAP19 AKIRIN2 AKT3 ALDH2 ANAPC11 ANKLE2 ANXA10 AP2A2 AP2B1 APBB2 APLP2 ARHGAP23 ARHGAP5 ARHGEF2 ARRB2 ASAP1 ASXL1 ATF2 ATP11A ATP11B ATP2B4 ATP7B AZIN2 BCAT1 BCL2L13 BCL7A BICC1 BMAL1 BMAL2 C1S C21orf91 C2CD3 C5orf22 CARS1 CASK CASP9 CAVIN1 CCDC50 CCDC88A CD1A CD40 CD46 CD99 CDC14B CDC25C CDC42SE2 CDC50A CDCA2 CDK17 CDR2L CEBPZOS CEP128 CFLAR CHD5 CHST3 CITED2 CLIP1 CLRN3 CMTM3 CNST CNTLN CNTNAP1 COBL COL4A2 COPA CPD CPEB2 CPM CPNE2 CRKL CRTC3 CSNK1A1 CTSS CTSZ CUL4B CXADR CXCR4 DCBLD2 DCTN4 DDA1 DEPDC1 DHRS11 DHRS9 DNAJC18 DNM1 DOK5 DST DUSP3 DUSP5 ECT2 EDIL3 EGFR EGLN1 EHBP1 EHD1 EHD2 EHD4 ELAVL4 ELL ELL2 EMC10 EML4 ENO1 ENO2 ENPP2 ENSA EPB41L2 EPHX1 EPRS1 ERCC1 ERVW-1 ESCO2 EXOC5 EYA4 EZH1 EZR F2RL1 FAAP20 FAM120AOS FANCA FANCI FBLN5 FBXO32 FGD6 FKBP15 FKBP5 FLOT1 FLT4 FNDC3A FOXN3 FRYL FSTL1 FXR1 FXYD5 FZR1 GFM1 GFM2 GJC1 GLIS3 GLS GNRH1 GNS GPSM2 GPX3 GRB10 GSPT2 GTF2F1 GTF3C2 GUF1 HACD4 HADHA HDLBP HHATL HM13 HMGA2 HMGCS1 HNF1B HOXC9 HPCAL1 HPS3 HRH1 HS1BP3 HSPA4 HTRA2 HTRA3 HYCC1 ICAM1 IFIT5 IGF1 IL6ST IQGAP1 IQGAP3 ITGA6 JMJD1C KCNMB3 KCNQ3 KDM4B KDM5C KHDRBS1 KHSRP KIDINS220 KLB KLF3 KRAS LGALSL LIAT1 LIPG LITAF LMF1 LMO3 LPIN2 LPP LRRC59 MAP3K1 MAP3K14 MAPK1 MAPK7 MAPK8 MAS1 MBNL1 MBNL2 MBOAT2 MCOLN1 MCOLN3 MCTP2 MED20 MELTF MGAT4B MIA3 MICAL2 MIER1 MME MMP24OS MOB3B MOXD1 MPV17L MPZL1 MRAP2 MRPL2 MRTFA MSRB3 MTAP MTHFD2 MTMR12 MTMR7 NAB1 NAV1 NAV3 NCLN NDRG3 NEK2 NEMP2 NF2 NFYA NIPA1 NLN NMUR2 NSG1 NUP133 NUSAP1 OAF OGFRL1 OSMR OTUB2 PACSIN2 PAFAH1B1 PALM PALS1 PANX1 PARVB PATL1 PCIF1 PDGFD PDP1 PDPR PGK1 PHLDA1 PHYKPL PKM PLPP2 PLPP3 POFUT3 POLK PPP1R14C PPP1R18 PRKACB PRKCI PRKCQ PRNP PRTG PSAP PSAT1 PTBP3 PTPN12 PTPRF PXK RAB21 RAB8B RABEP1 RABEPK RASA2 RBM4B RBMS2 RBMS3 RCAN1 RDX RFX5 RHOQ RIPK1 RNASEH1 RNF19B RNF213 RPAP1 RPS23 RPS6KA6 SCARA5 SCCPDH SDC3 SEPTIN3 SEPTIN6 SF3A2 SGCB SGMS2 SGPP2 SH2B3 SHC1 SHKBP1 SIK3 SIX3 SKP2 SLAMF7 SLC11A2 SLC17A5 SLC24A2 SLC25A37 SLC29A1 SLC2A12 SLC2A13 SLC39A8 SLC4A8 SLC5A3 SLC6A16 SLC6A6 SLC8B1 SLCO2A1 SLCO4A1 SLMAP SMC5 SNAP23 SNAP29 SNAPC3 SNX19 SNX27 SORBS1 SPAG9 SPATA20 SPG11 SPRED1 SPRYD7 SPSB1 SPTAN1 SPTBN1 SSH1 ST6GALNAC3 STAT4 STEAP2 STK33 STK4 SUPT3H SYT9 TAL2 TBXA2R TCF19 TCF7L2 TCTA TENT2 TEX15 TFE3 TGM2 THADA TKFC TLE2 TM4SF1 TMCC3 TMEM108 TMEM161B TMEM214 TMEM245 TMEM266 TP53INP2 TPD52 TPGS2 TPP1 TRAK1 TRAM1 TRIM38 TRIM47 TRIP11 TSC22D2 TSPAN18 TSPAN2 TTC7B TUBB TUBGCP4 TXLNA UAP1L1 UBASH3B UBC UGCG UHMK1 UQCC1 USH1C USP33 USP49 VEGFA VPS13A VPS18 WAS WDFY3 WDR1 WDR59 WIPF1 WIPF2 WIPF3 WNK3 WSB1 WTAP WWTR1 YLPM1 YTHDF3 ZBED1 ZBTB38 ZBTB44 ZFP64 ZFR ZFYVE1 ZKSCAN8 ZNF280B ZNF292 ZNF317 ZNF391 ZNF512 ZNF583 ZNF74
Column: 12885_2016_3033_MOESM1_ESM.xlsx-All_probe_sets-Unnamed_2

Genes (777): ABAT ABCA7 ACAA1 ACOX1 ACSS1 ACSS3 ACTR3B ACTR6 ADAM32 ADARB1 ADD3 ADGRF4 ADGRL1 ADIPOR2 ADIRF AEBP1 AGA AGBL2 AGBL5 AHNAK AKAIN1 AKAP8L ALDH6A1 ALG13 ALMS1 AMBP AMER1 AMMECR1 ANGPT1 ANK3 ANKRD28 ANKRD46 ANKRD50 AP1AR AP1S2 API5 APIP APOA1 APPBP2 ARB2A AREG ARFIP1 ARHGAP35 ARID5B ARMCX6 ARRDC1 ARSD ASMTL ASNSD1 ASPHD1 ASTE1 ATAD1 ATP2C2 ATP8B1 ATPAF1 ATPAF2 AUTS2 B3GNT3 B3GNT6 BAG5 BATF BAZ2B BCAS1 BCCIP BCL2 BCL6 BGN BICDL1 BIK BMP7 BRCC3 BRINP3 BRK1 BRWD1 C14orf132 C1GALT1C1 C1QL1 C1orf226 C1orf52 C2CD4A C2CD5 C2orf15 C5AR2 C6orf120 C8orf76 C9orf43 CALML5 CAPN7 CASP6 CBR4 CBY1 CCDC154 CCDC28B CCDC57 CCDC83 CCNG2 CCNJ CCNQ CD47 CD82 CDAN1 CDC37L1 CDC42EP2 CDC42SE1 CDK6 CDS1 CEACAM6 CEBPZ CELF1 CENPH CEP63 CERS6 CETN2 CFAP45 CFAP46 CFAP92 CFAP97 CHD4 CHGA CHML CHMP2B CHMP4C CHRM3 CLCC1 CLMB CMPK2 CNIH2 CNOT4 CNOT9 CNPY2 CNTN5 CNTNAP2 COA5 COL5A2 COL7A1 COL9A3 COPG2 COQ5 COQ7 COQ8A CPAP CPEB3 CPS1 CPT1C CRBN CRLS1 CRY1 CSTPP1 CX3CL1 CYB5A CYP11A1 DAAM1 DCDC2 DCLRE1B DCP1B DDX20 DDX27 DECR2 DELE1 DHFR2 DHODH DHRS2 DHTKD1 DKK1 DLG2 DLG5 DLX1 DNAI1 DNAJC1 DNAJC12 DNAJC22 DNALI1 DOCK8 DOP1A DORIP1 DPCD DPH3 DSCAM DTNA DTWD1 DUSP16 DUSP4 DYNC2I1 DYRK2 DYRK4 EBAG9 EDN1 EEIG2 EFCAB11 EFHC1 EGR3 EHF EIF1AD EIF3B EIF5B ELF1 ELF3 ELFN1 ELOVL7 EMC3 EML6 ENOX2 EPB41L4B EPG5 EPHB2 EPM2AIP1 ERCC5 ERI2 ERMAP ERMP1 ETFDH EVPLL EXOC1 EXT2 EZH2 FAHD1 FAM117B FAM131B FAM199X FAM20B FAM3B FAM3C FAM53A FANK1 FAR2 FASTKD1 FASTKD2 FBXO15 FBXO33 FBXO8 FBXW7 FEM1B FES FGB FGF13 FGFR2 FGFR3 FNBP4 FOXP1 FOXP2 FRK GAB2 GADD45G GADD45GIP1 GCC1 GDF15 GGA2 GID8 GINS2 GNAS GNGT1 GNL1 GOSR1 GPAM GPC6 GPR87 GRB14 GRHL1 GRIK3 GRSF1 GSN GZF1 H2AC16 H2AC17 H2AC25 H2AC8 H2AX H2BC21 H2BC5 H3C6 H3C8 HADH HAGHL HARS2 HAS2 HBP1 HDHD2 HEBP2 HECW2 HELQ HENMT1 HES1 HEXIM1 HILPDA HIVEP3 HK2 HNRNPH3 HOMER3 HOOK1 HPGD HS6ST2 HSD17B6 HSD17B8 HSPH1 HTR2C IBSP ID2 ID4 IER3IP1 IER5L IFIH1 IFT38 IFT56 IFT57 IGFBP5 IGSF3 IL13RA1 ING2 INPP4B INTS2 IRS1 ISL1 ISM1 ISY1 ITGA2 ITGB5 ITPRID2 ITPRIPL2 JADE3 KAZALD1 KBTBD7 KCNK1 KDSR KIF3A KIF9 KISS1 KLF4 KLF9 KLHDC10 KLHDC4 KLHL28 KLHL36 KLK10 KLK11 KMT2C KMT5B KRCC1 KRT19 KRT80 LAMP2 LDAF1 LEF1 LIMK2 LINGO1 LMBR1 LMCD1 LMO1 LMO2 LMTK1 LNX1 LPAR5 LRATD1 LRBA LRP2BP LRPAP1 LRRC10B LRRC27 LRRC8B LRRN1 LTBP1 LXN LYPD1 MAFB MAGI1 MAN1A1 MAN1A2 MAN2C1 MAP7 MAP9 MARCHF1 MARCKS MBD2 MBTPS2 MCAT MCCC1 MCMBP MCTS1 MDM2 MEAF6 MED13L METTL5 METTL9 MEX3C MGMT MIPEP MMAB MMRN2 MORC2 MPC1 MPP7 MPZL3 MRM3 MRPL1 MRPL12 MRPL16 MRPL38 MRPS25 MRPS26 MRPS31 MRPS35 MSL3 MSRB2 MTF1 MTIF2 MTIF3 MTRES1 MTRF1 MXI1 MYB MYC MYCN MYCT1 N4BP2L2 NAA15 NAA50 NADSYN1 NANOS1 NAP1L3 NCAM2 NCBP2 NCKAP5 NCOA3 NDFIP2 NDUFA5 NDUFA6 NDUFB2 NDUFB7 NFAM1 NFATC4 NIPAL2 NKAP NME5 NOLC1 NOP9 NOX1 NPAS3 NPY5R NR5A2 NRARP NRXN3 NSMCE4A NUCKS1 NUDT16L1 NUDT4 NUFIP1 NUP160 NUP210 NUP214 NXT1 OARD1 OAS1 ODAD1 OLIG2 OPA1 OPN3 OSBPL2 OSBPL6 OSR2 P2RX7 P3H4 PACSIN1 PALB2 PAN2 PANK1 PAX9 PBLD PCDH17 PCDHB16 PCDHB8 PDCD2 PDCD4 PDGFB PDHA1 PDRG1 PDZRN3 PER2 PER3 PEX13 PFDN4 PGCKA1 PHF14 PHF3 PIAS2 PIGW PIK3C3 PIK3R2 PITX3 PKIA PKIB PLA2G12A PLAA PLCB4 PLCL1 PLPP6 PLRG1 PLXNA4 PMM2 PMS1 PNMT PODXL POF1B POLI POLR1B POLR1C POLR3B POU2F3 PPA2 PPIC PPID PPIG PPM1A PPM1K PPM1L PPP1R3F PPP2R2B PPP3CA PRDM4 PRRC2C PRRG4 PRRT3 PRSS23 PSMB10 PSTPIP2 PTEN PTER PTGER2 PTGER3 PTGR2 PTP4A1 PTPN2 PTPRK PUDP PURA PUS10 PWWP3B PYCARD QPRT RAB21 RAB40B RAB5A RABGAP1 RABIF RAD9B RALA RAMP1 RAP1GAP2 RAP2C RAPGEF2 RARA RASA3 RASGEF1A RASL11B RBBP5 RBM41 RBMX2 RBSN RCL1 REEP5 RELCH RESF1 RET REV1 RFT1 RFX3 RGS10 RHPN1 RIGI RMND1 RMND5A RNASEH2C RNASEL RNF103 RNF130 RNF139 RNF32 RNF40 RP9 RPE RPIA RPL15 RPP40 RPS15A RPS6KA3 RRM2B RRP15 RSBN1 RSPH1 RUFY3 RWDD4 S100A7 S100A8 S100P SAMTOR SCAF11 SCYL2 SDC2 SEC11C SEC22A SELENOH SENP5 SENP8 SEPHS1 SERPINA3 SERPINB5 SERTAD4 SETD7 SFT2D3 SH3RF1 SH3YL1 SHANK2 SHOC2 SIDT2 SIPA1L2 SLC12A9 SLC14A1 SLC16A4 SLC16A6 SLC1A2 SLC24A1 SLC25A14 SLC25A24 SLC25A29 SLC25A3 SLC27A6 SLC37A1 SLC44A1 SLC5A12 SLC6A14 SLITRK6 SMARCA2 SMIM5 SMPDL3A SOAT2 SOBP SOCS3 SOWAHA SOX4 SPATA2L SPATA7 SPCS3 SPESP1 SPOPL SPOUT1 SPRR1A SPTY2D1 SRSF6 SSBP2 ST6GAL2 STAG1 STAG2 STEEP1 STMN3 STXBP6 SVIP SWSAP1 SYBU SYNDIG1 SYNPO2 SYT7 SYTL2 SYTL4 TAF11 TANK TASP1 TBC1D16 TBC1D30 TBL1X TC2N TCAIM TCF3 TCN1 TDG TENM3 TENT5C TET2 TFAM TFAP2B TGM1 THADA THBD THOC7 THRB THUMPD3 TIAL1 TIMM21 TIMM29 TIMM8A TLE1 TLK1 TMA16 TMCC1 TMEFF2 TMEM102 TMEM107 TMEM116 TMEM150C TMEM154 TMEM184A TMEM186 TMEM40 TMEM64 TMPRSS3 TMT1A TMTC4 TMX4 TNFSF15 TNNI2 TP53INP1 TRAPPC11 TRAPPC6A TRIM2 TRIM36 TRIM66 TRIQK TRNT1 TSC22D3 TSFM TSPAN6 TSPYL4 TST TUFM TXLNG TYRP1 UBE2G2 UBE3C UBFD1 UCHL3 UFSP1 UGT2B15 UMODL1 UPF3B USP42 USP7 UTP14A VAV3 VCF2 VDR VPS4B VTI1A WBP4 WDR3 WDR75 WDR83 WIPI2 WNT5B WNT6 WWOX WWP1 XPNPEP3 XYLT1 YPEL2 ZBTB33 ZC3H13 ZC3H8 ZCCHC2 ZFAND2A ZKSCAN1 ZNF101 ZNF14 ZNF142 ZNF148 ZNF25 ZNF254 ZNF277 ZNF420 ZNF44 ZNF596 ZNF718 ZNF765 ZNF777 ZNF785 ZNF786 ZNF813 ZNRD2 ZPR1 ZRANB1 ZSWIM7
Column: 12885_2016_3033_MOESM1_ESM.xlsx-All_probe_sets-Unnamed_13

Genes (13): BRD2 CD24 CXCL12 ERBB2 FOXA2 HSPA9 NUP107 NUPR1 SMARCA4 TGFB1 TNF TP53 TP73
Column: 12885_2016_Article_3033.nxml--Upstream_Regulator_Genes
Caption: datasets using the IPA (Qiagen) suite of software tools (Fig. 7 and Tables 1, **2**)  List of top 5 upstream regulator genes implicated in MCF-7/Twist cells, MCF-7/Twist primary tumors, and MCF-7/Twist metastasesMCF-7/Twist cellsEstrogen receptorNUPR1TP53TNFSMARCA4Primary tumorsERBB2CD24TP73TGFB1HSPA9MetastasisLhCXCL12NUP107FOXA2FSH

Paper: PMC5237254
